Paper: PMC3521183
Source: Rummagene, which extracts columns of genes from supplementary tables. Genes are given as human symbols even where the study used another organism, and not in the table's order.

Column: 1752-0509-6-S2-S4.nxml--Unnamed_0
Caption: ORSr(Mt) scores for different thresholds are computed for each TF and presented in Table **8**  ORSr(Mt) scores with several threshold regulatorsTFCREBSRFTBPMEF2MYOD
Genes (5): MYOD1, TF, TBP, CREB1, SRF
